Paper: PMC6692816
Gene lists read by software from the paper's tables and supplementary files (Rummagene). Names were converted to human gene symbols, whatever the organism studied; row order is not kept.

Column: db190109.nxml--Closest_gene
Caption: 100% for the 40 variants available for validation in BARI 2D (variants listed in **Table 2**)  Top loci (P < 1 × 10−5) associated with DPN: effects in ACCORD and validation in BARI 2DMAF§ control subjectsXIRP2HDAC4LOC101–927394GUF1WBSCR17CSMD1KIAA1279OPCMLESRRBNTRK3IMPA2THEG5MX1
Genes (11): MX1 GALNT17 XIRP2 ESRRB OPCML IMPA2 HDAC4 GUF1 CSMD1 KIFBP NTRK3
